Paper: PMC9310856
Source: Rummagene, which extracts columns of genes from supplementary tables. Genes are given as human symbols even where the study used another organism, and not in the table's order.

Column: ANA-91-652-s001.docx-0-Gene_names
Caption: Supplementary Table 1 Differentially expressed genes in active and chronic active lesion against control astrocytes  Click here for additional data file
Genes (34): IL1RAPL1, PLP1, RPS25, ANK3, S100A1, ADGRV1, FTH1, AEBP1, MT2A, KNOP1, RPL8, HSPA6, DBI, APOD, RPLP2, RPL19, CACNA2D3, MBP, ID2, PHACTR3, SLC26A3, FAU, SERPINH1, DNAJB1, PTGDS, MT1E, PTPRD, RASGEF1B, IFITM3, ATP5ME, GAPDH, DPP10, S100B, BAG3

Column: ANA-91-652-s001.docx-1-PIP4K2A
Caption: Supplementary Table 1 Differentially expressed genes in active and chronic active lesion against control astrocytes  Click here for additional data file
Genes (43): ZNF536, RPS12, PHLPP1, LUC7L3, DLG2, RPL13A, RPL29, RPL23A, C10orf90, APLNR, RNF220, SLC24A2, SLC44A1, SPP1, KAZN, ST18, SPARC, FMNL2, SPARCL1, FBXL7, FRMD4B, PDE1C, LRRC7, PCDH9, CDH20, COX5B, COXFA4, RPL3, PEBP1, MT1X, HSPH1, SPOCK3, COX7C, SEPTIN7, SPOCK1, ATP5F1E, ENPP2, RPL24, TTLL7, H3-3B, RPS11, ANGPTL4, ARGLU1

Column: ANA-91-652-s001.docx-2-GPC6
Caption: Supplementary Table 1 Differentially expressed genes in active and chronic active lesion against control astrocytes  Click here for additional data file
Genes (41): PLAAT3, DAAM2, RPS24, BEX3, RGCC, MT3, ZSWIM6, SRPK2, MAP7, RNASE1, CPAMD8, DNM3, ELMO1, SH3BGR, TMEM144, PPP1R14A, FUT8, TMEFF2, RPS14, SIK3, L3MBTL4, RPS27A, SYNE1, RPS6, TMTC2, TF, DYNLL1, SYNJ2, COX4I1, FRYL, CLMN, RPL11, SH3GL3, PRUNE2, SHTN1, SSH2, BIN1, ENOX1, NAV1, DOCK4, MT1M

Column: ANA-91-652-s001.docx-3-RAPGEF5
Caption: Supplementary Table 1 Differentially expressed genes in active and chronic active lesion against control astrocytes  Click here for additional data file
Genes (44): VCAN, PPP2R2B, RPS18, CNTNAP2, PPP1R3C, PNISR, NRXN1, MDGA2, CLDN11, RPS20, NACA, AUTS2, BCAN, TMEM165, UNC5C, ADGRB3, NCKAP5, ALCAM, RPL37A, FRMD5, SRP14, MAL, DOCK5, CEBPB, RPS15, SOX2, UBC, PEX5L, CTNNA3, NCAM1, MAGI2, EDIL3, ARID5B, PLCL1, APLP1, GJA1, RPL32, MYO6, PTPRK, DLG1, RPS27, RNPC3, APOE, DNAJA4

Column: ANA-91-652-s001.docx-4-ZNF638
Caption: Supplementary Table 1 Differentially expressed genes in active and chronic active lesion against control astrocytes  Click here for additional data file
Genes (32): DDIT4, CTNNA2, TPT1, IRF2BP2, HSPA4L, DTNA, NCAM2, IGFBP5, BCKDHB, WWOX, PLOD2, SON, SLC39A11, ZFP36L2, PDE4B, CNN3, CRYAB, MARCKSL1, GPM6B, RPLP1, DOCK10, AGAP1, DPYD, CADPS, PTGES3, CLU, LTF, SNRNP70, CAMK2D, KIAA0930, SLC3A2, CADM2
